Paper: PMC7527445
Gene lists read by software from the paper's tables and supplementary files (Rummagene). Names were converted to human gene symbols, whatever the organism studied; row order is not kept.

Column: Table_2.docx-0-Gene
Caption: ROX (6-carboxyl-X-rhodamine) (Invitrogen). The primers for porcine immune factors, and β-actin is provided in **Supplementary Table 2**  Primer used for two-step real-time quantitative PCR (qRT-PCR)  Click here for additional data file
Genes (13): TJP1, IL6, SAA2, NCF2, NOS2, CCL2, EPCAM, NCF1, TFF2, CXCL10, SELE, SELL, CCL11

Column: Table_4.docx-0-Gene_Symbol
Caption: the immunotranscriptomic responses when TL2937-treated PIE cells were compared with DSS controls (Figure 7C; **Supplementary Table 4**)  List of differentially expressed genes induced by immunobiotic Lactobacillus jensenii TL2937 in porcine intestinal epithelial (PIE) stimulated with dextran sodium sulfate (DSS)  Click here for additional data file
Genes (66): EGFR, IL16, CD80, IL12RB1, TFF2, F3, CCL11, CD28, TGFBR3, SOCS3, CD209, MAPK13, NCF2, IL2, NCF1, CCL5, CD96, FGF23, FGL2, FGFR2, CCL4, IRF5, CD4, MX2, CXCR4, NOS2, TGFA, CSF3, CXCL13, CD84, F9, F2R, TNF, CXCL9, OAS1, EPCAM, CD3D, NFKB2, AMBP, SELE, VWA3A, CADM3, CD8B, GDF15, TNFRSF11B, CCR7, CD163L1, CD180, CXCL10, CD40LG, MAP3K6, IL1A, CD3G, IL15, CD40, CFB, PROC, SELL, MPO, FGG, CD274, CD5L, IGSF1, IL2RG, CXCR6, TNFSF4

Column: Table_3.docx-0-Label
Caption: the L. jensenii TL2937-mediated transcriptional network in the DSS-treated PIE cells (Supplementary Figure 1B; **Supplementary Table 3**)  Transcriptional network for differentially expressed genes  Click here for additional data file
Genes (180): LAMC3, EP300, BLOC1S3, TF, RPL13A, ELAVL1, PTN, FOXO4, PITX3, SPEF2, UBC, ILF3, APOD, IL7R, MYC, RIMKLA, KLF14, CKMT2, CDK2, SPINT1, MGP, ZNF445, IMMT, CEBPD, UTP3, RBP4, STMN1, CREB1, PSMD4, IL2, GATA3, POU2F1, SMARCB1, CYP2E1, STAT1, PTH, SLC26A3, CD274, PROM1, TGFB1, SETDB1, RYR2, HNF4A, HDAC9, KPNB1, BUD23, YWHAQ, XRCC5, EGR1, STAT3, ESR1, SRY, C1S, TGFBR2, FOXO3, OAS1, CHD3, BMPR1A, UNC119, APOA1, NOG, PRPF40A, XPO1, BMP2, ALB, GRB2, AQP3, PTH1R, JUNB, JUN, AIF1, TGFBR3, IRF1, MLLT3, ITSN2, HBE1, TGM1, OLR1, CD8B, RARB, DNAJC12, BAG6, ONECUT1, FOS, PROP1, ITGAV, CEBPB, SMAD3, FGF2, FGFR2, GPNMB, NNMT, AR, SELENOP, CUL2, GNRHR, EEF1A1, HSPA1L, HDAC1, ELL2, DAZAP2, A2M, BLOC1S1, CXADR, SMAD2, CDC5L, NHERF2, SMAD4, KIF21A, OAT, ATF4, UBQLN4, VKORC1, TMEM67, EFHD1, CKM, SP1, YWHAZ, PLCB2, RXRA, C3, IL2RG, SNAPIN, IRGC, CEBPA, IRF5, TSC22D1, SGTA, CREBBP, G3BP2, MYH7, PCLAF, RUNX2, CFH, IRF7, HNF1A, GSTA1, PTPRU, CTNNB1, CDH7, NCOA1, DDB1, VTN, PRKACA, PDK4, ZNF451, MAFB, IRF3, ADH1B, RPS6KA5, HGS, TTR, CYP1A1, CLU, IL17RB, VSIG4, SDSL, FABP4, MCHR1, IGF2, NUP214, LTF, NR2F1, ENO1, VDR, AMBP, COPS5, ACTB, SUMO2, DAB2, BCL6, COL14A1, ALK, TRIM69, CTSB, CFTR, GREB1L, IL15, APP, LPIN1
